Paper: PMC6172842
Gene lists read by software from the paper's tables and supplementary files (Rummagene). Names were converted to human gene symbols, whatever the organism studied; row order is not kept.

Column: 11658_2018_Article_112.nxml--Ta_rget
Caption: Negative ControlARNT1ARNT2HIF1HIF2
Genes (8): ARNT ARNT2 CCN1 GAPDH HIF1A MYC SLC2A1 VEGFA

Column: 11658_2018_Article_112.nxml--Gene_Symbol
Caption: Negative ControlARNT1ARNT2HIF1HIF2
Genes (9): ARNT ARNT2 CCN1 EPAS1 GAPDH HIF1A MYC SLC2A1 VEGFA
